Paper: PMC4169529
Source: Rummagene, which extracts columns of genes from supplementary tables. Genes are given as human symbols even where the study used another organism, and not in the table's order.

Column: pone.0106349.s008.doc-0-Gene_name
Caption: described in Materials and Methods. The genes altered by lapatinib treatment are shown in **Table S2**  List of the up-regulated and down-regulated genes comparing lapatinib versus DMSO-treated samples at 6 hours of treatment. (DOC)  Click here for additional data file
Genes (139): F3, TXNIP, PBX1, BDKRB2, FUT4, MLLT3, CHSY1, PDE4D, HMGCS1, TNFAIP3, SPAG1, PTGER4, FRAT2, CSGALNACT1, C3orf52, CXCR4, SUSD6, ANGPTL4, GLUL, CCNG2, TFDP2, THBS1, KRT23, THYN1, CARD10, GJB3, MAP3K8, EPHA2, FERMT2, TESK2, BCL6, BRD8, ATG2B, HBP1, PDGFB, CTH, KLHL24, ARAP2, GRB7, SMPDL3A, PDE5A, TBC1D15, USP2, VAV3, CDC42EP3, TIGAR, SYBU, SLC25A32, ZYX, RGL1, CLDN1, EFNB2, GFOD1, SAMD4A, ATP2B4, OVOL2, PLEKHF1, BCL2A1, SCHIP1, CCDC28A, MBNL2, N4BP3, SRSF7, NOC3L, GLRX, DUSP4, LDLR, SOWAHC, SPRY4, IER3, CDKN1A, NUP58, PLK3, NR1D2, DUSP5, BDH2, SPIDR, JUN, CCNA1, CCND1, BTN3A3, CXCL11, KRT6B, PHLDA1, CLCF1, TSC22D3, EHD1, TSC22D2, MYO1E, FOSL1, AMD1, NAB2, DUSP1, ENC1, DUSP6, ID1, STC1, CEP68, CCN2, SLC35E2B, MANEAL, PFKFB3, ADORA2B, CA12, GPRC5B, SLC29A3, CTPS1, NBR1, MALT1, BAZ2B, E2F3, PATZ1, FOXN3, ATP8A1, TNFRSF12A, PLAUR, KLHDC2, NUPR1, GBP1, ID4, SPRY2, TMEM131L, HNMT, PAK1IP1, STK17A, MXI1, DHRSX, TMEM40, CCL20, EGR1, F2RL1, TGFB2, MAP3K9, PHLDA2, IVL, SFN, PI4K2A, JMJD6, CXCL8
